Paper: PMC5929570
Source: Rummagene, which extracts columns of genes from supplementary tables. Genes are given as human symbols even where the study used another organism, and not in the table's order.

Column: ppat.1006985.s009.xlsx-S6C_path01-Supplementary_Table_1_Differential_expression_of_genes_associated_with_cell_cycle_DNA_replication_recombination_repair_cancer
Caption: trafficking (S6C Fig), differential expression of these associated genes in the pathways are shown (**S1**)  Differential expression of genes associated with cell cycle, DNA replication, recombination, repair and cancer.(XLSX)  Click here for additional data file
Genes (32): CDC6, BUB1, ARAP3, CEP55, CHEK1, SIGLEC9, CCNF, RRM2, RAD54B, BUB1B, AURKB, RET, IFI16, RAD51, UHRF1, CCNE2, E2F1, CCNB2, FOXM1, TYMS, CKAP2L, PIK3R3, PTGER2, CENPE, CPE, TROAP, CDK1, DHFR, KNTC1, MYBL2, DEPDC1, E2F8
